Source: Rummagene, which extracts columns of genes from supplementary tables. Genes are given as human symbols even where the study used another organism, and not in the table's order.

Genes (22): POGLUT1, IER2, TBCA, JUND, NIF3L1, FCGR2A, NBEAL2, TYROBP, HIRA, PHF20, PAF1, NFKB2, BICD2, SAP130, RPL35A, VPS35, CDKN2D, DPP8, NIT2, ALKBH1, SH3GLB2, METTL4
Column: bonejointres-06-640.nxml--Abbreviation
Caption: up-regulated and ten down-regulated DEGs abbreviations are defined in Table III and presented in **Table IV**  The top 20 differentially expressed genes (DEGs) in osteoporosisVPS35POGLUT1DPP8NIF3L1PHF20NIT2METTL4SAP130FCGR2AALKBH1NFKB2RPL35ABICD2TBCASH3GLB2HIRAPAF1NBEAL2IER2CDKN2D

Genes (20): FCGR2A, HIRA, DPP8, METTL4, SH3GLB2, NFKB2, SAP130, CDKN2D, TBCA, IER2, ALKBH1, BICD2, RPL35A, PHF20, POGLUT1, VPS35, NIF3L1, NBEAL2, PAF1, NIT2
Column: bonejointres-06-640.nxml--Symbol

Paper: PMC5935809
